Paper: PMC9005909
Gene lists read by software from the paper's tables and supplementary files (Rummagene). Names were converted to human gene symbols, whatever the organism studied; row order is not kept.

Column: 40692_2022_Article_231.nxml--Code; 40692_2022_Article_231.nxml--Z
Caption: on the coding results, the significant sequences with z-values greater than 1.96 (p < 0.0**5**)  Sequential analysis of all learners (Z-value table)GCGASCSACSCIAIFI
Genes (5): GC NDUFB6 ERMAP CFI CS
